Source: Rummagene, which extracts columns of genes from supplementary tables. Genes are given as human symbols even where the study used another organism, and not in the table's order.

Genes (50): CEP290, DNAI2, CEP131, BBS7, DRD4, BBS4, DRD3, RAB8A, DNAI1, MKKS, BBS1, RSPH4A, NUDCD3, PCNT, DRD5, IFT20, CCDC39, DNAH11, GOLGB1, DISC1, DYNLT1, DYNC2LI1, DYNLL1, DYNC2I2, DNAH1, DNAH7, CCDC13, PCM1, DNAH9, BBS5, AKAP9, GOLGA2, ODAD1, DYNC2I1, DRD2, RAB11A, DNAH5, TTC8, BBS2, HTT, DYNC2H1, DYNC1H1, CCDC40, ODAD2, ODAD3, DCTN2, DYNLT2B, DRD1, CSNK1D, NME8
Column: 13630_2017_54_MOESM5_ESM.xlsx-Sheet1-Gene_Symbol
Caption: the SCGS involved in ciliary movement, primarily dyneins and genes involved in axoneme assembly [1**5**]  Additional file 5. Human genes annotated. List of all human genes annotated during this project, ordered alphabetically by Gene Symbol, with UniProtKB ID and Gene Name information, and presence within the SYSCILIA Gold Standard (SCGS) set also included. The numbers of experimental annotations made by this work to either cilia subset terms or to other GO terms are indicated. The Comment field indicates which genes were targeted in the initial set of papers, which were targeted for supplemental annotations, and also which genes are candidates to add to the SCGS based on the experimental work annotated by this project

Paper: PMC5688719
